Paper: PMC6293200
Source: Rummagene, which extracts columns of genes from supplementary tables. Genes are given as human symbols even where the study used another organism, and not in the table's order.

Column: Data_Sheet_1.docx-0-Unnamed_0
Caption: β-actin. Gene expression was considered: (i) positive if numbers of gene/β-actin molecules were ≥ **1**  Click here for additional data file
Genes (6): MICA, CD274, MICB, CXCL9, CTLA4, CXCL10
